Paper: PMC13641697
Gene lists read by software from the paper's tables and supplementary files (Rummagene). Names were converted to human gene symbols, whatever the organism studied; row order is not kept.

Column: ppat.1014612.s003.xlsx-Fig1-Fold_change; ppat.1014612.s003.xlsx-Fig2-dCt; ppat.1014612.s003.xlsx-Fig4-dCt
Genes (5): IL12A, IL15, IFI16, CXCL10, CCL5
